Gene lists read by software from the paper's tables and supplementary files (Rummagene). Names were converted to human gene symbols, whatever the organism studied; row order is not kept.

Genes (5): BANK1, CD79A, MS4A1, PTPRC, CD19
Column: 41586_2022_5496_MOESM5_ESM.xlsx-CellAssign_marker_set-B_cell
Caption: stromal cells (fibroblasts, endothelial cells) (Fig. 1b,d, Extended Data Fig. 3a,b and Supplementary Table **4**)  Cell type and cell subtype markers. Clusters were annotated on the basis of marker genes identified in differential gene expression analysis of scRNA-seq data

Genes (19): CD4, PLAC8, MPEG1, CLEC4C, IL3RA, CLIC3, PTGDS, IRF8, IRF7, PTPRC, TCF4, LILRA4, GPR183, JCHAIN, CCDC50, PLD4, TSPAN13, BCL11A, GZMB
Column: 41586_2022_5496_MOESM5_ESM.xlsx-CellAssign_marker_set-Dendritic_cell

Genes (23): CLEC14A, EMCN, EGFL7, INSR, AQP1, ENG, CAV1, CDH5, PLVAP, SPARCL1, HSPG2, RAMP2, COL4A2, IL3RA, COL15A1, CLDN5, PECAM1, A2M, MCAM, IGFBP7, VWF, GNG11, COL4A1
Column: 41586_2022_5496_MOESM5_ESM.xlsx-CellAssign_marker_set-Endothelial_cell

Genes (33): FN1, COL1A1, CTHRC1, TAGLN, WT1, C3, C1R, CALD1, COL6A3, IGFBP5, MGP, FBLN1, COL6A1, TIMP1, COL1A2, AEBP1, CAV1, DCN, SPARC, POSTN, ACTA2, CCDC80, LUM, IGFBP7, MMP2, NNMT, RARRES2, COL5A1, LGALS1, COL3A1, COL5A2, COL6A2, C1S
Column: 41586_2022_5496_MOESM5_ESM.xlsx-CellAssign_marker_set-Fibroblast

Genes (27): APOE, FTL, LYZ, FCER1G, PSAP, MRC1, CD68, C1QC, PTPRC, ITGAM, SPP1, APOC1, S100A9, CD163, ITGAX, AIF1, C1QB, CD4, CD33, C1QA, CTSB, CD14, VSIG4, CTSS, CD74, TYROBP, FCGR3A
Column: 41586_2022_5496_MOESM5_ESM.xlsx-CellAssign_marker_set-Myeloid_cell

Genes (14): KRT19, KRT17, MSLN, CD24, FOLR1, WFDC2, WT1, MUC1, KRT8, KRT7, KRT18, CLDN3, CLDN4, EPCAM
Column: 41586_2022_5496_MOESM5_ESM.xlsx-CellAssign_marker_set-Ovarian_cancer_cell

Genes (17): CD4, NKG7, PTPRC, GZMA, GZMB, CD2, CCL4, CD3G, CD52, IL32, TCF7, CD3E, PRF1, CCL5, CD8A, CD3D, NCOR2
Column: 41586_2022_5496_MOESM5_ESM.xlsx-CellAssign_marker_set-T_cell

Genes (10): PTPRC, TPSAB1, CTSG, TPSB2, HPGDS, KIT, MS4A2, HPGD, GATA2, CPA3
Column: 41586_2022_5496_MOESM5_ESM.xlsx-CellAssign_marker_set-Mast_cell

Genes (5): THSD4, SCGB2A1, CRABP1, SCGB1D2, DAPL1
Column: 41586_2022_5496_MOESM5_ESM.xlsx-Cancer_cell_marker_top50-Cancer_cell_1

Genes (50): SOX4, TGM2, S100A6, EZR, PERP, GPRC5A, COXFA4L3, EMP1, CAMK2N1, S100A10, S100A16, FTH1, MAL2, SLPI, SVIL, S100A11, C19orf33, KRT7, MUC16, CRYAB, CAST, LCN2, CST6, MMP7, TAGLN, LYPD2, S100A2, TNFRSF12A, CCND1, ANXA2, ANXA1, TACSTD2, MUC4, HEBP2, SCEL, LGALS3, RARRES1, IGFBP3, RAB11FIP1, CTSD, S100A9, MFGE8, TFPI2, FXYD3, KRT19, ADIRF, UPK1B, ITGB8, KRT17, CLDN4
Column: 41586_2022_5496_MOESM5_ESM.xlsx-Cancer_cell_marker_top50-Cancer_cell_2

Genes (50): UBE2L6, TNFSF10, IFIH1, B2M, STAT1, IL32, PSMB9, IFIT2, XAF1, WARS1, PARP14, LAP3, CXCL8, CCL20, IFIT3, ISG20, IFI16, RIGI, OAS1, RSAD2, OAS3, TNFAIP2, BST2, IFI6, LY6E, IFI44, RNF213, HLA-A, IFI44L, MX1, IDO1, IRF1, NFKBIA, GBP1, HLA-C, CXCL11, CXCL10, HERC5, SOD2, GBP4, IFIT1, CXCL2, ISG15, OAS2, PLSCR1, SAMD9, TAP1, HLA-B, BIRC3, IFI27
Column: 41586_2022_5496_MOESM5_ESM.xlsx-Cancer_cell_marker_top50-Cancer_cell_3

Genes (50): VCAN, SERPINF1, IGFBP4, COL5A2, AEBP1, CAV1, LGALS1, CCDC80, TAGLN, RARRES2, SYT8, MMP11, SPON2, FTH1, MGP, COL1A2, KRT19, LRRC75A, BGN, CDH6, COL6A2, DCN, CALD1, MMP2, IGFBP7, TIMP3, SPARCL1, PLA2G2A, COL6A1, IGFBP6, ERP27, NBL1, COL8A1, COL6A3, COL1A1, CTHRC1, LUM, ANXA2, FN1, ACTA2, POSTN, HTRA1, TPM1, COL5A1, KRT7, NNMT, COL3A1, SCGB1D2, SPARC, VIM
Column: 41586_2022_5496_MOESM5_ESM.xlsx-Cancer_cell_marker_top50-Cancer_cell_4

Genes (46): MNS1, COMP, MFAP5, ARMC3, SPRY1, PRELP, ECRG4, FAM81B, STK38L, LMO3, PTMS, SEMA3E, CETN2, SPAG17, PREX2, ENKUR, HYDIN, CFAP54, CAPS, PPIL6, CCND1, RPGR, PON1, CFAP126, SPX, FMOD, TMEM100, S100A4, MLF1, NKAIN4, SPEF2, DNAI7, LDHB, SELENOP, LRRIQ1, LIAT1, CFAP144, CD177, GRIA2, TTYH1, SLITRK6, PEG10, ATP5MC2, PLTP, NAP1L1, CIMAP3
Column: 41586_2022_5496_MOESM5_ESM.xlsx-Cancer_cell_marker_top50-Cancer_cell_5

Genes (46): GAPDH, FAM162A, PLOD2, PGK1, NXPH4, BNIP3, ERO1A, EIF1, STC2, HILPDA, TRIB3, ANGPTL4, ADM, P4HA1, GDF15, SST, DDIT4, NUPR1, AKAP12, SLC16A3, ARLN, EIF4EBP1, SOX4, ANKRD37, GPI, VEGFA, FTL, BNIP3L, WSB1, SQSTM1, CEBPB, IGFBP3, DDIT3, RNASET2, NDRG1, SLC2A1, EGLN3, SLC3A2, ENO1, SEC61G, LDHA, PLIN2, CA9, COXFA4L2, FTH1, S100A10
Column: 41586_2022_5496_MOESM5_ESM.xlsx-Cancer_cell_marker_top50-Cancer_cell_6

Genes (50): NMU, NCAPD2, HMGN2, MKI67, AURKA, KIF20B, H2AZ1, ASPM, CENPF, KIF23, UBE2C, SMC4, TOP2A, CENPA, CKS1B, ECT2, JPT1, TUBB4B, TROAP, HMGB3, TUBA1B, H2AZ2, CDKN3, NUSAP1, CCNB1, CENPW, NUCKS1, CENPE, LGALS1, CCNB2, HMGB2, TUBA1C, UBE2S, PTTG1, CKS2, STMN1, SKA2, MAD2L1, KPNA2, RAD21, PTMS, CEP55, TPX2, HMGB1, BIRC5, ANP32E, DLGAP5, HMMR, CDC20, ARL6IP1
Column: 41586_2022_5496_MOESM5_ESM.xlsx-Cancer_cell_marker_top50-Cycling_cancer_cell_1

Genes (50): HMGB1, E2F1, DTYMK, NASP, CENPX, ORC6, FANCI, MCM7, RRM2, TPX2, TMEM106C, CENPW, UBE2T, H4C3, RANBP1, TMPO, DNMT1, PCLAF, TUBB, DHFR, HMGB2, MCM3, CKS1B, MKI67, STMN1, DUT, PCNA, PRKDC, TK1, CDK1, HELLS, DEK, ZWINT, TUBA1B, HMGN2, RAD51AP1, MCM4, SMC4, UBE2C, TOP2A, SMC2, H2AZ1, CENPF, ATAD2, NUSAP1, MAD2L1, TYMS, ASPM, CLSPN, MYBL2
Column: 41586_2022_5496_MOESM5_ESM.xlsx-Cancer_cell_marker_top50-Cycling_cancer_cell_2

Genes (49): CFAP45, DNALI1, CIMAP3, AGR3, PERP, DYDC2, CKB, CAPSL, TPPP3, CFAP276, CLXN, EFHC1, ROPN1L, ARMC3, MORN5, RSPH1, MORN2, CETN2, TXN, CIB1, MLF1, FOXJ1, TUBB4B, PSENEN, TUBA1A, IK, CFAP144, CFAP90, PIERCE1, CEP126, HOATZ, DNAAF1, LRRIQ1, ZMYND10, IGFBP7, MNS1, ERICH3, CIMIP1, CFAP126, SPMIP6, CAPS, CIMAP1B, TMEM190, SPA17, CFAP95, SNTN, LRRC23, TEKT2, CCDC170
Column: 41586_2022_5496_MOESM5_ESM.xlsx-Cancer_cell_marker_top50-Ciliated_cell_1

Genes (50): TTLL9, ERICH3, CAPSL, SPMIP6, C6orf118, MAP3K19, ROPN1L, FAM81B, CFAP126, WDR38, LRRIQ1, SPEF1, TPPP3, DNAI3, CFAP73, DNALI1, CFAP45, ARMC3, MORN5, CLXN, CDC20B, EFCAB10, HYDIN, CEP126, CFAP54, CFAP46, ENKUR, RSPH1, SPAG8, CFAP43, DNAH12, RSPH4A, TEKT2, TEKT1, HOATZ, WDR49, DRC1, ZMYND10, ZBBX, CIMAP3, CFAP144, DYNLRB2, DYDC2, CFAP157, DNAI7, CFAP90, DNAAF1, C7orf57, CFAP276, CIMIP1
Column: 41586_2022_5496_MOESM5_ESM.xlsx-Cancer_cell_marker_top50-Ciliated_cell_2

Genes (47): YWHAE, MT-ND4L, PTMS, PABPC4, SFRP1, AMD1, TOP2A, ST13, PEG10, MYL6B, VIM, PA2G4, HSP90B1, ANO1, WBP11, PGR, PLCG2, CBX3, HMGB1, METAP2, HNRNPM, ATP5ME, DSTN, BRD9, EPB41L2, OVGP1, NSA2, WDR70, TMA7, CCND1, TBCA, SNRPB, CDC20, PPT1, APOLD1, CRISP3, SCGB3A1, MYL12B, PTPRA, CST3, EIF2S2, TMCO1, NMT1, TTYH1, AP2B1, RBM8A, RBMX
Column: 41586_2022_5496_MOESM5_ESM.xlsx-Cancer_cell_marker_top50-OV_065_specific_1

Genes (49): PDCL2, CCT5, ANXA5, CALD1, IGFBP2, UQCRH, COX4I1, TPM3, S100A10, CDKN2A, COTL1, KIF5B, YBX1, MYH9, ACTR3, MYL9, MUC12, TPM2, MT1G, NMU, PDCD6, LGALS1, AKAP12, EEF1B2, HPD, MYL12A, SELENOP, EEF1D, FHL2, CLDN7, MT1M, SUB1, PPA1, MT1H, ANXA3, ACTA2, IL15, GPR19, PFN1, IL32, CD47, TAGLN2, TAGLN, RASGRP2, LMOD1, NDUFS6, PCDH10, VIM, RAB32
Column: 41586_2022_5496_MOESM5_ESM.xlsx-Cancer_cell_marker_top50-OV_075_specific

Genes (48): CFD, MUC5B, ANXA1, MFAP5, PROM1, MESP1, CKB, CTSV, SLC6A20, PTGFR, NPW, PTGER2, TNFRSF18, NPR3, ASRGL1, MESP2, PLAAT1, EIF3K, ATP5MC3, SCGB2A1, FBXO2, PGR, CLEC11A, SCGB2A2, RBP2, ANPEP, NACA, NDUFA1, AARD, PKHD1L1, TSPAN8, GSTP1, CSRP2, IRX1, GLYATL2, SLC22A31, C2CD4B, COX4I1, TNC, ATP5F1A, CNKSR3, GLRX, EPB41L2, IDH1, CLMB, CYP4B1, PLEKHS1, REG1A
Column: 41586_2022_5496_MOESM5_ESM.xlsx-Cancer_cell_marker_top50-OV_081_specific

Genes (2188): NDUFA1, PSMB6, CHEK1, H2AX, UBXN11, ACO2, ESCO2, CTSV, PTGER2, HNRNPUL1, KIF27, SQLE, VRK1, TALDO1, NPW, ITGAV, CCSAP, COL5A1, CSRP2, HLA-C, LMO3, SCPEP1, GGH, H1-10, MAK, CFDP1, SNW1, CTSC, PRXL2A, BAG1, BTG1, NUAK2, SPOCK2, EGFL6, WDR43, RAB2A, DNAI7, DBI, TUBA1A, COL6A2, IFT43, LAMA3, SLC15A3, RPS6, ZNF787, CRNKL1, KIF4A, LRPAP1, CFAP53, RNASET2, MAGED2, DSG2, TOP2A, USP18, CYP4B1, UGT2B7, MRPS33, CIBAR2, RBM8A, PTX3, ANKRD45, APLP2, CCDC74B, TPM4, NDUFB1, FHL2, TUFM, HMGN1, FBL, ATP5ME, IFI16, LRPPRC, NDUFS8, SPATA17, ATP5MC3, DALRD3, CST3, MUC1, PPT1, MX1, CCDC170, FOLR3, CHAF1A, TSPAN8, RPS3A, OMG, RPS21, RPL24, CKS2, IFITM2, RPS3, RPL13A, PARP14, AQP5, FSD1L, TTLL9, PA2G4, UQCRH, DNAAF1, HSPA9, HIPK3, RAMP1, COX8A, POU2F3, RBM23, H4C3, CCP110, IGFBP5, GAPDH, LDLRAD1, MGST3, SLC25A5, CDKN3, AHSA1, SPAG16, ARHGAP11A, MYH14, C19orf33, DNAI4, ADIRF, HTRA1, DNALI1, IL15, KRAS, CD99, GLRX, PRLR, DYNC2I1, KDELR1, PRELP, SMC2, ASNS, SLC23A1, KATNAL2, PPP1R14B, HLA-A, EPHX1, HSPE1, CDS1, SCGB1D2, URI1, GSTP1, IFITM1, SMIM19, RAD21, SARAF, MRPL41, ICAM1, MRPL51, NNMT, EIF4B, RPL10A, KNOP1, YAF2, DUSP16, BTG2, B2M, PKIG, CLIC3, PSMB9, ZNFX1, SYF2, TSPAN3, KIF21A, BEX3, ALDH1A3, SPAG8, IFI44, CDT1, TGFBI, PCMT1, TFF3, CITED4, ATP5PF, MIF, MESP1, SMC1A, MYB, EIF2S2, SHANK2, PEG10, ATP5PD, CFLAR, RANBP1, APOA1, JAG1, HNRNPU, RBM17, PTGDS, EFHC2, SLIRP, COL9A2, MYL12A, SNRPF, CTNNBL1, RPL38, PLOD2, KGD4, WNK1, EFHB, CDC14A, CFAP107, HSPD1, TNFRSF12A, CRACDL, UQCC5, RPS26, IFITM3, RDH13, DMKN, TACSTD2, ANKRD66, TEX9, NUPR1, MT2A, SERF2, TUBB6, SRSF3, RCAN3, MLF2, SPARCL1, GRIA2, PREPL, PLCG2, DDX60, EBP, IRF1, TPT1, EDN1, ODC1, CISD2, TIMELESS, SLC16A3, SELENOK, HSP90AA1, SIVA1, CD38, ANP32E, SUPT16H, DAW1, SFPQ, CDKN1C, FKBP2, FOLR1, COL9A3, SPATA6, CISD1, C1S, LYPLA2, MZT2A, FAHD1, SPON1, DEPDC1, PLP2, TMEM67, SDHA, CLEC2B, MALSU1, CDCA5, FAM111B, C1QBP, WDR93, NDUFC1, TES, PALMD, PLPPR3, MSH2, NDUFS6, MEAF6, DNAAF3, RPL18A, CATSPERD, FSTL1, CEP290, PSME3IP1, AGR3, H2AC6, ABCF1, TCEA1, LXN, FAM107B, DNAAF11, ATP5IF1, AHI1, BARD1, ENKUR, NASP, GLT8D1, BHLHE41, ECRG4, CAMK2N1, AURKA, TCEAL4, MICOS13, SEMA3E, DYNLT2B, RPL41, CCNB2, DNAH6, NEK1, MT-ATP8, ZWINT, DNAH9, EIF3J, TOP1, CMBL, GAS2L3, SMC3, PTRH1, GMNN, HMGB1, ANKRD33B, MCM6, BTBD3, S100A11, RPL5, ZFTRAF1, DCN, MMP2, DYNLT1, WDR70, RNH1, KLK6, MT-ATP6, MSX1, RAC1, WFDC2, VBP1, COTL1, PLK2, PCNA, IFT122, SWAP70, H2AZ2, EMP3, UBL3, GAS1, ANO1, RGS22, GON7, LTA4H, CAP1, AAK1, DTX3L, GDF15, RESF1, RSRC2, SLC6A20, DNAJB13, ATP5PB, TRAPPC3, UPK1B, CFAP298, TACC2, PEPD, IGF1, POLD3, LDHB, PHF19, KRT19, ATP1B1, IRX1, CKAP2L, ENO1, MT1G, ARGLU1, ZNF487, HTR3A, SNRPA1, PKP2, CSNK2A1, MTX2, EEF2, CXCL8, DNAJA4, WDR45B, HMMR, C21orf58, COX5A, PON1, NPR3, GCC2, BAG2, MIS12, EFCAB10, BST2, PLAGL1, DNAL1, PTGFR, ETFRF1, MTX1, C8orf33, RAB36, IFT27, FANK1, CDKN2B, PCK1, RIBC2, LGALS3BP, EED, FN1, CFAP36, RFX3, GBP3, PLAAT3, MX2, CCDC89, SURF6, NEK11, DDX21, ARL6IP1, TAX1BP1, DTYMK, DDX1, CDC42EP3, HSPBP1, CYSTM1, KIF5B, TAGLN, CBX5, ETNK1, WSB1, SYTL1, ADI1, GMPR, LMO7, SKA2, PRADC1, GTF3A, STAT1, CSRP1, NDUFV1, PLSCR4, SVIL, SNRNP27, CALD1, LRRC75A, HNRNPM, DEPTOR, EIF4G2, ARHGAP39, ARHGAP29, TBX2, CLEC11A, PON2, FBN1, TGM2, TAGLN2, DRC9, NFKBIA, PTTG1IP, ATP5MK, TYMP, CCND2, FXYD3, ERO1A, IFT54, FOXM1, FGFR1OP2, SSR3, NEK2, ITM2C, KIF18A, GBP5, MORN2, NCOA7, NUCB2, EMX2, IQCK, JPT2, PSMC1, HEBP2, PCM1, PMAIP1, NQO1, MACROH2A1, WDR54, LRRC46, TOMM40, JUND, UFC1, RAB11A, CEP83, CCT5, PHB2, CDCA3, SMARCD1, CD55, YBX3, MSH6, COL5A2, ATP5F1E, SCG5, TAPBP, CAVIN2, CIRBP, SDHC, ATP6V0B, CD81, PERP, PALLD, RPS12, ACTA2, IDO1, MFAP2, S100A1, DUSP8, MYEF2, RBBP4, DNAH11, PSENEN, TOMM7, RSRC1, PRPF3, FANCI, UBL5, PFDN5, DNAH14, ADAR, GSDMD, CRIP1, ATP5F1B, PI3, FER, EIF4EBP1, WASF2, CBX1, TCTN1, NUB1, FAM32A, MYL6B, MZT1, CDHR3, FZD4, TRIM14, CFAP54, HES6, NUCLEOLIN, AHNAK2, NXPH4, GPT, ORAI2, EMP1, MARCKS, RAB25, C12orf75, EVA1B, DRC12, CAPS, NDUFV2, FAM111A, HLA-DRB1, SMC4, TSLIG2, DNM1L, DCDC1, CISH, CCDC60, SOD1, SNRPD2, ARL6IP6, APP, LMNA, CALM3, CCDC33, STOM, SP100, MIS18BP1, ESR1, ARF1, EZR, PARP9, CFAP52, AKAP14, PDCD6, COL12A1, RPS20, MRPL33, CCT7, GPRC5A, ODF2L, NPHP1, MAP3K19, ATP2A2, CENPH, TUBB, IFIH1, PRKDC, PDK4, RIIAD1, MLF1, AGR2, TCF7, E2F7, ID4, NME3, MORN5, EFHC1, DDX27, BTG3, SRD5A3, PARP2, IFIT1, ATP5PO, TNFRSF18, SNX5, PRMT1, HP1BP3, TUBA1B, H1-3, E2F8, PPFIBP1, DYDC2, WDR73, CD164L2, COX16, RFC3, COPRS, TIMP3, A2M, CSPP1, KRT8, ZFP36L2, CCDC51, TACC3, CAV1, KDM5A, AEBP2, CCDC180, SERPINF1, IMPA2, ZSCAN18, DSN1, HNRNPA3, IDH1, IST1, IGFBP2, DPCD, MT1M, NDUFA3, CLSPN, MZT2B, PPL, SLC7A8, H2BC11, FUZ, CFAP300, SLFN13, SLC38A2, CALR, BICC1, AP2S1, ARMC3, BOLA3, RABL2B, ODAD2, GARRE1, CDK2AP2, NMT2, TMEM134, CHMP3, BEX2, TPGS2, BRI3BP, ZC3HAV1, POLR2L, NT5C3A, SET, CFAP157, VEGFA, MNS1, IFT172, CCNA2, C6, DNAAF4, BIRC3, CCDC40, SLC22A31, CFAP45, MUC5B, C1orf35, OSCP1, CTXN1, ZNF292, NAP1L1, C2CD4B, CPVL, TMOD1, BRIX1, NDUFA2, CACYBP, GINS4, KIF20B, GLRX5, MAGI1, PKMYT1, IL32, RMI2, S100A9, HYI, TMSB10, FLYWCH2, RUVBL1, CYB5R1, USP46, LTAP1, CDC20B, ECT2, PGK1, RBM38, DZANK1, ZBBX, FAM174A, SNRPB2, MRPL19, IFI27, PAIP2, SOX17, AZIN1, UBE2L6, KRT23, EIF1AX, FCGRT, RPL3, CSTPP1, DIAPH3, CPE, WARS1, ARPC3, SHMT2, MAL2, ORC6, POLR2A, MID1IP1, CFAP44, POLD2, HDDC3, GPI, CENPM, ODAD4, IMPDH2, PSMB8, SNAPC1, MIMS2, HMGN3, SFRP2, AQP3, DAB2, DSP, IFT88, TNFSF10, PDLIM2, EDN2, PRR7, MPZL2, RFX2, HDGF, CUL5, EIF3K, DNAJB6, CPNE3, EIF5B, CDCA8, CD46, PARP12, S100A14, CXCL11, TRIB3, MORF4L2, PLTP, RIGI, ZC3H15, RPS25, LIMA1, ITFG2, SPEF2, PLK1, SCNN1A, HMGB3, TMSB4X, CFL1, CD74, RSAD2, CEP55, ACTN4, LRTOMT, COX7C, IFT81, C12orf57, SCNM1, SPARC, DLGAP5, MCM7, FAM216B, CLDN10, BEX4, TCHH, GLIS3, MRNIP, DYNLT4, HNRNPH1, ATP6V1D, SYNE1, ROPN1L, PCSK1N, NDUFS7, RAD23A, RHPN1, ATP6V0E1, NDE1, METAP2, MT1H, CEP162, CTHRC1, FAP, SLIT2, ING2, TOGARAM1, CALM2, EIF5A, GLYATL2, AOPEP, CDC6, GET1, FAM227A, HLA-DRA, NUBP1, CCDC191, RPL6, SFN, FOXP1, DRC2, CFAP74, SLC7A2, CENPU, VCAM1, GABARAP, RPS27L, VPS29, RTF1, CDC20, METTL16, S100A10, DNAH3, KLHL42, NUDC, PRDX5, DDX39A, SYAP1, FDXR, MCM5, MORN3, FAM107A, H2AC25, UPP1, DDIT4, M6PR, MT-ND4L, RAB3IP, CDCA7, PLEKHS1, AARD, LCN12, EVI5, TAP2, PPFIA1, CYC1, HNRNPA2B1, MSRB3, LSM3, REG1A, AK9, FRG1, TAF1D, NEK10, CLTB, TPI1, KIF11, DCTPP1, CCL20, AEBP1, CDKN1B, MFAP5, RPSA, TXNRD1, EPCAM, PSMA7, CAPSL, MED21, TOMM20, NDUFV3, DSCC1, DUT, DYNLL1, LSM5, RPS10, ATP5MJ, MRPS30, LGALS3, CCDC28A, UNG, FILIP1, DYNLRB1, BRCA2, TMPO, LSG1, IL5RA, CCNE1, ARL4A, EIF3F, SGK1, TTF2, LMOD1, C2, MESP2, SDC4, LRRC10B, PFN1, BCAM, UBB, CFAP221, RPP38, HMGB2, ZCCHC3, IRF7, CNN3, HPD, MTMR12, CREB5, GGCT, AKT3, GAS6, JPT1, FTL, LAMB1, HNRNPAB, ELF3, H1-2, YBX1, STXBP6, FABP6, BTF3, TEKT1, AMD1, MEX3A, ERLN, CTNNB1, HNRNPA1, ZNHIT2, ENO2, TCF4, CCDC157, DNAJC3, FBLN1, POSTN, KAZALD1, SEC61G, CYCS, PIH1D2, IER3, C11orf97, SLC6A8, PCLAF, SELENOW, MOK, SUMF2, PPP1R42, TNF, HSP90B1, SUMO1, PODXL, LTB, TMA7, ATRAID, BUD31, ILF3, GYPC, CFAP43, HSPB1, PDIA3, CCNA1, PTMS, SULF1, CENPA, UBAP2L, PRCP, MT-ND6, HACD3, AGTRAP, MMP11, MRPL23, SFRP1, CXCL12, TCEAL8, RPS2, KPNB1, CRYAB, SGO2, RPL8, RPL28, RTP4, UPK3B, LRWD1, RIC3, SLBP, UBE2S, NUSAP1, TM4SF1, RPLP0, CLDN3, COX4I1, PLPP2, MACC1, NCAPG, FUBP1, RHOD, ATN1, SPC25, MAFF, NDUFS2, CLXN, SLC25A6, TMEM59, AURKB, S100A16, RPS8, RPS19, IFTAP, VMA21, COL8A1, PRSS23, CABCOCO1, CD59, EIF1B, GPSM2, PTMA, IFT25, CFD, RCN3, GCNT2, SAA1, CCDC34, PML, TMEM232, NIFK, CPM, REXO4, BLM, MYCL, AMN1, KCNRG, SNTN, RFC2, OASL, CFAP70, TSPAN1, COXFA4L2, ERICH3, IFI44L, HILPDA, HMGN2, CMPK2, SPACA9, TUSC3, BUB1B, TBCA, PAM, RRM2, GMPS, TPM1, RPL34, PAICS, INTU, IFT74, WDR38, RPL35A, CIB1, AK7, MT-CO3, CFAP91, CALB2, RFK, C11orf96, HSPH1, MYH9, DBF4, KPNA2, PLPP5, CYB561, ARHGAP18, PSMA5, SEC11A, PPIL6, JHY, SLITRK6, PPIC, NUDCD2, CCDC17, TRIM56, KIF3A, CREBZF, PRRG4, LAMP2, DOC2A, CCDC80, GUK1, IFT56, MMP7, CFAP90, ADGRF1, MRPS15, EFCAB12, KNSTRN, DUSP18, NTHL1, NUF2, F11R, PRH1, SPAG1, RBM25, TMEM126B, NCBP3, WDR49, CHCHD2, B9D1, PSMB2, NELFE, NMI, SMIM14, ANXA5, CIMAP3, TMEM230, HOPX, TCF25, H1-5, DDX18, DRC10, SCGB2A1, SORBS2, LETMD1, PHB1, PIERCE1, RPGR, MRPS35, GBP1, RNPS1, DNAL4, ID1, MKI67, TNC, SLC3A2, CFI, POMP, SMARCC1, PITPNM1, LAMB3, IGFBP4, ZNF440, WDR72, SP110, COX20, DTHD1, ICE1, TMF1, EIF2AK2, TYMS, ATF3, HERC6, PLAC8, MT1E, SIX1, LCA5L, MALL, IDH2, STRAP, KNL1, LMNB1, PYCARD, SNRPG, YWHAH, SPRY1, ANXA11, HELZ2, NDC80, PPARGC1B, CDKN1A, RGCC, KRT16, RPS16, HNRNPF, EZH2, SPATA18, BNIP3L, DYNC1I2, DNAJC4, FOXA2, CRIP2, PPIA, FDX1, RPL10, CCL2, CHD7, SSPN, CMSS1, NHERF2, EEF1D, PLAU, IGFBP7, SUB1, CCN1, PDCL2, NCAPD2, GINS2, NOP56, P4HTM, BBOF1, BNIP3, OGN, TNFSF13B, SAMD9L, RARRES1, COXFA4L3, DHX40, RP1, SDHD, CIMIP2B, CFAP210, PTGIS, ERP27, IER2, DNAH7, IL1R1, NCBP2, COX6C, PTGES3, CHMP5, PPP1R16A, R3HDM2, DNAH10, NUDT22, DHRS3, C15orf61, LRRC71, EGLN3, CD47, CLDN16, CLIC1, RFC4, RSPH3, IRF6, KIF23, MED10, KIF14, MSLN, MAP1B, PSMA4, FHAD1, NME7, UBC, COL6A1, PLAAT1, HNRNPR, CEP126, CCN2, DUSP1, IFT57, TPPP3, CCDC78, ANKRD42, MUC4, TAP1, WRN, H1-4, AKIRIN1, PDK1, FAM162A, P4HA1, SUCLG2, RPS15, FBXO2, EIF1, IGFBP6, RIBC1, MMP23B, RSPH9, PLIN2, CCDC69, TTLL10, UQCR10, H2AC20, CFAP119, PLCE1, CENPW, NME1, GTSE1, CCNO, ITGB1, ATP5F1D, PPM1G, H3C8, RPL18, MCM10, NCAPD3, TFPI2, HERPUD1, LUM, LCA5, ISLR, C1R, TRIM38, RPS19BP1, SIAE, LDHA, FXR1, SLC52A2, ENDOG, CDH2, SRSF2, COQ9, PRRX1, ZC2HC1A, C6orf118, COMMD4, NDUFAB1, ISG20, HNRNPH3, HNRNPDL, MORF4L1, CAST, UQCR11, UCHL1, CIMIP5, CEBPG, PBXIP1, IFT46, ANP32B, SHFL, MFGE8, PUF60, CLMB, CFAP69, C1QL1, CALM1, MT-ND2, TCEAL9, TMEM107, ABO, LIG1, NDUFB7, C1orf198, SKIL, HLA-E, LRRC23, MACIR, SPATA33, RRAD, MND1, CETN2, MDM2, CDKN2A, RSPH4A, TBCD, NME5, TEKT2, ANXA1, E2F1, MUC12, PPOX, NSD2, TRIM28, ARL3, RASGRP2, SCAF11, COMP, ATAD2, BGN, SFRP4, SPA17, GCLM, CNDP2, MYL12B, DES, DYNC2H1, RPL21, RPL27A, DEUP1, ANXA2, CNKSR3, ALKBH7, HMG20B, CCDC88C, HNRNPL, TNFAIP2, CENPE, TPPP, RUVBL2, TIPE1, NWD1, RFX1, DEK, TSPAN14, POLR2I, KHDC4, PET117, CLDN4, EIF3L, CCDC146, ASPM, PNRC1, SSB, PLAT, MRPL21, UBXN10, BDP1, AP2B1, CIRSR, GIPC1, TMX4, COL4A1, STEAP2, SAMHD1, SELENOP, DPM3, C14orf132, ITGB8, FDPS, MCM2, SSR2, CYP1B1, FAM3C, RBBP7, PNO1, FILIP1L, PARL, SPATA6L, SUN2, VPS4B, ACTB, PPDPF, DHFR, CEP41, PRDX1, PREX2, COX7B, B9D2, RPL39, RPLP2, MAPK10, COL3A1, SNIP1, NUDT8, CTSS, MYDGF, POR, PKHD1L1, FAM81B, LRP1, TTK, ATXN7L3B, HJURP, PTTG1, ANK3, FMOD, MYCBP, PSME2, MXD3, CDK1, ZC3H13, SLC2A1, TMBIM6, BIRC5, OCEL1, PFN2, CKAP5, IFI35, MAP1A, KRT15, MED31, TMCO1, UTP11, TTC29, DPY30, PABPC4, GFUS, CIT, LGALS9, SAT1, C20orf96, BMP7, WDR13, MSI2, LAMC2, MXD4, BCL7A, ETFB, PSIP1, RHOBTB3, PGR, FAM229B, FOXJ1, PPIB, CLDN1, RAD51AP1, RPS29, CFAP299, WDR76, DNAH5, PMP22, SPAG6, RPL4, RAB11FIP1, GPR162, LCN2, OVGP1, CD151, SYNC, BUB3, CDC25B, PHYH, CENPK, DZIP3, PDLIM1, TMC5, EPSTI1, PHLDB2, KRT5, UPF2, RPS13, CKS1B, FAIM, CLGN, STOML3, ELOB, TRPS1, IFI6, LGR5, RPF2, NDUFA12, TNFAIP3, SERPINB1, PPP1R7, AKAP12, TBC1D20, ZFP36L1, H1-1, VTI1B, TMA16, TK2, COQ4, NAPRT, SUCLG1, STMND1, DKC1, TPX2, RPS28, MAPRE3, SST, ENAH, DAPL1, CXCL3, DNAI3, APOL6, SPTBN1, HSPA5, CIMAP1B, RPL37, DNMT1, SCGB3A1, HADH, PRR11, IL4I1, SNRPB, MAPK15, LAMTOR2, IRX3, PLSCR1, KTN1, KRTCAP2, MT-ND1, KLHDC9, UQCRFS1, LSM4, STK33, ARHGAP26, IARS2, HELLS, PDPN, AUP1, SH3BGRL3, ARLN, ACAT1, KIF9, MCM3, PGRMC1, CXCL10, ATP5F1A, TM7SF3, PDZK1IP1, BASP1, PSMD7, STC2, DDX5, DMAC1, PSRC1, CDH6, PABPC1, PARP10, MGP, RPS23, MEIS2, DEFB1, NDUFA5, MAP6, PNPT1, S100A4, TMEM106C, H3-3B, TMEM9B, FAM3B, RIMKLB, HSPA1A, STIP1, ST13, GMNC, MAD2L1, PARPBP, KLK5, STX18, CCDC181, NDUFS5, PROM1, CST6, TLE4, PRR29, SLC44A4, FSAF1, CXCL2, NEIL1, CFAP73, RPS15A, CENPF, WLS, PICALM, TXN, C1orf87, ARPC2, YTHDF2, ZNHIT1, RAB32, TROAP, RPS11, ANXA3, PRPF18, TINAGL1, TTLL7, GPX4, THBS2, DNPH1, UBE2T, NUCKS1, TSGA10, CNTRL, COX6A1, UBAC1, SPATS2L, PACRG, ALYREF, RPL26, AKAP19, BUB1, DNAI1, CCHCR1, LRRC73, TTC21B, NDUFA8, PTPN13, RAB4A, DAAM1, PLA2G2A, ISYNA1, ITPR2, RNF150, CSKMT, SPX, CENPX, MRLN, WBP11, PRSS22, PIERCE2, VAV3, PDXDC1, VDAC2, GPR19, COL1A2, RPA3, SELENOM, STEAP1, RBP1, SGO1, NDRG1, H2AJ, DRC3, SPC24, TMT1A, CDK4, COL11A1, MYL9, HERC5, APRT, USP1, RPL7, SSBP4, NPC2, BAG5, SH3GLB1, IFIT3, MAP9, KIF20A, TOGARAM2, SAMD9, KRT18, DYNC2I2, SERPINE2, GBP2, NDUFS3, DSC2, UCP2, SOD2, PPA1, CFH, IK, MTHFD2, PXDC1, CDHR4, C10orf95, NSA2, PHGDH, RHOU, CSE1L, DZIP1L, RPS27, DNAJB1, DPYSL3, COX19, NMT1, LGALS1, NDUFS4, CCNB1, RBCK1, CTSK, LAYN, PMEPA1, SAA2, SEPHS1, TK1, YPEL3, CAPG, RPL39L, PFKP, TPD52, SERPINB6, TGIF1, CCND1, CDV3, ING4, MMP14, DDX60L, UQCRC2, EYA2, RBMX, SMKR1, THBS1, DNAH12, LLPH, STOX1, CFAP46, GSN, ISG15, TMEM14C, OPTN, TOMM22, ZFPM1, HINT2, HOATZ, TSPAN6, PRKAR1A, OAZ1, HYDIN, GSTA3, RBP2, TARS1, MTRF1L, MCM4, ADGB, KIFC1, TNNC1, PTCH2, KRT7, PLS3, IFIT2, NFE2L2, PRP4K, NDUFA6, NUDT4, ATP5MC1, CFAP276, TUBA4B, TSC22D1, PRAG1, NOP53, BRD9, UBE2C, UBXN2A, RPL36, SYT8, TRIP13, LTO1, TRA2A, CCL28, MT-CO2, NMU, YWHAE, CLINT1, CFAP57, NEK5, DIAPH2, CEBPB, LBR, FAU, DSTN, ATAD5, SSR4, ALDH7A1, SPAG17, SPCS2, NRDE2, IFT22, ATP5MG, ANP32A, ASRGL1, FEN1, INHBA, SDHB, CSDE1, CFAP68, SRI, HSBP1, APOL1, PSMB1, HES1, CCDC30, MS4A8, GADD45B, ANLN, RARRES2, STMN1, CTSD, ARL6IP4, ANKUB1, RIPK2, IFT38, TTYH1, RSPH1, LIAT1, EEF1B2, UACA, TRIM22, GBP4, RCCD1, CC2D2A, CFAP144, PWP1, H2AZ1, FADD, SPEF1, MYL11, APOLD1, AKNA, KYAT1, PLLP, SERPINE1, RACGAP1, MGST1, CFAP184, XRCC2, RHOC, AR, SLAIN2, HSP90AB1, NAMPT, MYL6, PDE4DIP, EMC9, PFDN2, CHI3L1, ACTG1, DRC8, MELK, DYNC2LI1, LY6E, HIPK1, ACTR3, VPS28, CLU, C7orf57, PRC1, RAB13, CFAP126, SYNPO2, NKAIN4, SPMIP6, RTN4, ARID4B, FKBP4, CBY1, RPAP3, CFAP251, ZNF622, DDOST, PDLIM3, TSC22D3, BRI3, SRRM2, CNIH4, TOPBP1, TCF19, COL6A3, CEBPD, MAGOHB, ANKRD37, SPON2, MYO6, TPM3, CAND1, RAN, CCNI, HMGA2, ILF2, DDIT3, SERPING1, APOE, SAMD15, DNAJC9, OAS1, LAMP3, FH, BSG, TSTD1, NUDCD3, CRABP1, KCNN3, RFC1, MLPH, TMEM231, TMEM190, SACK1D, HLTF, CA9, SAXO2, SLC40A1, RRM1, CD24, CKAP2, TUBA1C, HLA-B, PTPRA, EPB41L2, MAK16, SMIM22, ZMYND10, FLNA, VWA3B, CRISP3, CEND1, CXCL1, SCEL, MPC1, ECI1, UQCRC1, LYPD2, GARIN5A, RNF213, VAMP8, LRRC34, NACA, PDCD4, ALDH2, RPS4X, NDUFB9, ISOC2, RPLP1, CFAP100, UQCRQ, HLA-F, C3, TKT, DDX24, SORL1, RBPJ, NICOL1, UBALD2, IGFBP3, NBL1, KLK7, SNRPD1, PRDX2, TEX264, CEP70, METRN, CFAP77, FAM133B, CDH11, WDR77, S100A6, DST, SAC3D1, SCGB2A2, XAF1, NMB, FTH1, FABP5, RLF, CCDC74A, MECP2, TMEM219, NCAPG2, GOLT1B, ASF1B, KLF2, RPS24, LRP6, GREB1, PCDH10, RPS9, CTTN, G2E3, PRPF8, OAS3, RNF24, CD177, MCM8, THSD4, BRCA1, RND3, SDF2L1, PSMD14, DYNLT5, MUC16, KRT17, YWHAZ, SNCG, POLR3G, SLC34A2, CCDC81, COL1A1, TCIM, RPL13, ADM, LRRIQ1, ESRRA, TIMP1, POLE4, OXR1, VWA3A, LRRFIP1, BEX1, CAVIN1, PRXL2C, DCTN3, TRA2B, CFAP96, CES4A, OCIAD1, CCT3, EIF4A2, ANKMY1, TMEM238, DYNLRB2, PBK, TMEM100, FCF1, BLCAP, EPPK1, KLK8, PGP, ERF, CDC42EP4, TRAPPC2L, SOX4, CIMIP1, ATP5MC2, SYNE2, STRBP, NFE2L1, COL4A2, CRELD2, CKB, VIM, AIF1L, DECR1, ETV7, FDFT1, PRSS12, ZDHHC1, STX2, CFAP263, FAM161A, PCBP2, REXO2, PCOLCE, ANGPTL4, IQUB, TIMP2, HIKESHI, COX7A2, ITIH5, ANPEP, DCAF13, DRC1, SLFN5, PIF1, EHF, PXMP2, PELP1, SRP9, VEGFB, MYBL2, BRD4, SENP5, TXNIP, PEBP1, STK38L, SPPL2A, LAP3, DNAJA1, LMO4, PRPF6, ANAPC4, RHEB, NUDT1, MAL, ACAT2, TUBB4B, NDUFB10, FAM234A, PLAAT4, SQSTM1, CFAP47, METTL27, XRN2, VCAN, PARP1, THY1, ELAPOR1, PFDN6, NTS, RANGAP1, RPL14, CAVIN3, CBX3, CD9, PSME1, KRT6A, CLDN7, STING1, RHOA, TPM2, OAS2, S100A2, ITM2B, RDX, IDS, CD69, TMPRSS3, SMIM5, FBXW9, CFAP95, KIF2C, MT1F, UQCRB, CHL1, DTL, ODAD1, DAP, AKAP9, NRBP1, MDH1B, SLPI
Column: 41586_2022_5496_MOESM5_ESM.xlsx-Cancer_cell_marker_fc-gene

Genes (47): SARAF, EIF4B, SELL, LEF1, SOCS3, RIPOR2, TIMP1, TCF7, ANK3, EIF3E, CD40LG, TSHZ2, NOP53, FAU, TMEM123, CCR7, EEF1D, JUNB, LDHB, KLF2, SERINC5, SESN3, EEF1B2, AQP3, LDLRAP1, ANXA1, NSA2, EEF1A1, PABPC1, TRABD2A, UBA52, NOSIP, TPT1, MAL, EEF2, LTB, RACK1, IL7R, NACA, TOMM7, TNFRSF25, TOB1, CTSL, FXYD5, GPR183, AP3M2, FLT3LG
Column: 41586_2022_5496_MOESM5_ESM.xlsx-T_NK_cell_marker_top50-CD4_T_naive

Genes (47): CORO1B, CTLA4, CH25H, RNF19A, NR3C1, TNFRSF4, SLA, TOX2, CCDC50, ITM2A, BTLA, RILPL2, CD200, METTL8, IGFL2, MAF, CXCL13, ZBED2, TNFRSF18, CHN1, SMCO4, CD84, SRGN, ICA1, LIMS1, SPOCK2, BIRC3, CD40LG, IL6ST, SESN3, CYSLTR1, ARID5B, PTPN13, RGS1, DUSP4, PDCD1, CD4, FKBP5, TNFRSF25, ZNRF1, AHI1, RBPJ, NAP1L4, CPM, BATF, NMB, TSHZ2
Column: 41586_2022_5496_MOESM5_ESM.xlsx-T_NK_cell_marker_top50-CD4_T_CXCL13

Genes (46): PBXIP1, SPOCK2, PHACTR2, CTSC, CORO1B, SPATS2L, PMAIP1, IL2RA, MAGEH1, CD4, NCOR2, MAF, TNFRSF9, DUSP4, CD27, STAM, LTB, IKZF2, GLRX, TNFRSF1B, ARID5B, TNFRSF18, IL1R1, SLAMF1, GADD45A, UGP2, ENTPD1, IL32, FOXP3, DNPH1, RTKN2, SOX4, CARD16, TIGIT, LAYN, BTG3, BIRC3, ICOS, SAT1, BATF, TYMP, TNFRSF4, CTLA4, F5, TBC1D4, S100A4
Column: 41586_2022_5496_MOESM5_ESM.xlsx-T_NK_cell_marker_top50-CD4_T_reg

Genes (43): CD8A, CCL4L2, CCL4, GPR174, EOMES, CD8B, HLA-DPA1, THEMIS, TUBA4A, SLAMF7, HLA-DPB1, SH2D1A, CCL5, CD84, DTHD1, CST7, LYAR, GZMH, CXCR4, F2R, CD3D, GZMK, PECAM1, GZMM, YBX3, CRTAM, PPP1R14B, CXCR6, STK17A, CCR5, TC2N, ITM2C, ARAP2, SLF1, APOBEC3G, DUSP2, EEIG1, CD3G, PPP2R5C, GZMA, KLRG1, RESF1, HLA-DRB1
Column: 41586_2022_5496_MOESM5_ESM.xlsx-T_NK_cell_marker_top50-CD8_T_cytotoxic

Genes (48): TNFRSF9, ITGAE, ITM2A, GOLIM4, AKAP5, SRGAP3, CXCL13, IFNG, CD63, ID2, GZMB, CD8B, GAPDH, CCL4L2, RGS1, DUSP4, APOBEC3C, CTLA4, TIGIT, CD27, TNIP3, SPRY1, HLA-DPA1, VCAM1, KRT86, CXCR6, FABP5, JAML, ENTPD1, HAVCR2, CRTAM, PDCD1, PTMS, HLA-DRA, TNFSF4, PHLDA1, SNAP47, LAG3, FAM3C, GZMH, LYST, NDFIP2, CD8A, CCL3, CCL5, RBPJ, CCND2, HLA-DRB1
Column: 41586_2022_5496_MOESM5_ESM.xlsx-T_NK_cell_marker_top50-CD8_T_CXCL13

Genes (50): BST2, PARP9, IFI35, CMPK2, SAMD9, MX1, DDX60, USP18, EIF2AK2, PLSCR1, STAT1, ISG20, MX2, RSAD2, OAS3, LAP3, TNFSF10, SP110, RNF213, MT2A, PARP14, IRF7, PPM1K, GBP1, RIGI, TRIM22, SAT1, OAS1, EPSTI1, IFI6, STAT2, HELZ2, LY6E, NT5C3A, DDX60L, IFIH1, LAG3, XAF1, ISG15, IFI44L, OASL, PNPT1, IFI44, IFIT2, IFIT3, OAS2, HERC5, SAMD9L, SHFL, IFIT1
Column: 41586_2022_5496_MOESM5_ESM.xlsx-T_NK_cell_marker_top50-CD8_T_ISG

Genes (49): TNFRSF25, AQP3, SATB1, TNFAIP3, ABCB1, ZBTB16, TMIGD2, FKBP11, IFNGR1, TPT1, EEF1B2, KIF5C, ERN1, LTC4S, TNFSF13B, LTB, KLRB1, JAML, KLRG1, CCR6, IL4I1, MGAT4A, RORC, S100A6, CTSH, CEBPD, DPP4, SPOCK2, CERK, LST1, PERP, CCL20, PLCB1, RUNX2, SLC4A10, NCR3, NFKBIA, DUSP1, B3GALT2, S100A4, TLE1, IL7R, PDCD4, CD40LG, RORA, EEF1A1, FOS, MYBL1, LTK
Column: 41586_2022_5496_MOESM5_ESM.xlsx-T_NK_cell_marker_top50-ILC

Genes (48): KRT86, KLRF1, MATK, SAMD3, TXK, CD38, SLC16A3, TMIGD2, CD63, XCL1, TNFRSF18, KLRC1, CEBPD, LAT2, FCER1G, CD7, TYROBP, SH2D1B, CCL3, AREG, GZMB, ITGA1, CD247, IFITM2, CMC1, ITGAX, ZNF683, IFITM3, GNLY, KLRB1, CXXC5, NKG7, CCL5, GSTP1, IGFBP2, KRT81, CTSW, PRF1, IL2RB, KLRC2, CLIC3, HOPX, NCAM1, SRGAP3, KLRD1, MCTP2, XCL2, CAPN12
Column: 41586_2022_5496_MOESM5_ESM.xlsx-T_NK_cell_marker_top50-NK_CD56

Genes (49): FGFBP2, CCL4, SPON2, PTPN12, PTGDS, CLIC3, PTGDR, NKG7, ARL4C, PRSS23, ABHD17A, GZMB, CD247, ZEB2, LITAF, CMC1, BIN2, FCGR3A, PLAC8, PRF1, XBP1, S1PR5, CX3CR1, TTC38, KLRF1, IGFBP7, CTSW, CEP78, CD300A, ADGRG1, KLRD1, HOPX, EFHD2, GNLY, PLEK, AREG, CCL3, ITGB2, TXK, KLF2, GZMH, KLRB1, FCER1G, AKR1C3, MYBL1, CST7, C1orf21, CHST2, TYROBP
Column: 41586_2022_5496_MOESM5_ESM.xlsx-T_NK_cell_marker_top50-NK_cytotoxic

Genes (50): TOP2A, HMGB2, HMGN2, CLSPN, H2AZ2, TUBB, UBE2C, SMC2, SMC4, ZWINT, CKS1B, BIRC5, HELLS, CKS2, DUT, RRM2, KNL1, H2AX, MKI67, H1-5, CDKN3, UBE2S, H2AZ1, TUBA1B, GAPDH, STMN1, TYMS, HMGB1, TMPO, H4C3, PCNA, TUBB4B, GTSE1, ASPM, CXCL13, DEK, CDK1, FABP5, TPX2, PTTG1, EZH2, MCM7, CENPF, NASP, CENPE, ATAD2, PCLAF, DLGAP5, NUSAP1, RANBP1
Column: 41586_2022_5496_MOESM5_ESM.xlsx-T_NK_cell_marker_top50-Cycling_T_NK

Genes (49): FASLG, TSC22D3, FAM53C, TNFSF9, KLF6, NR4A2, CCL4, KLRG1, SLA, NFKBID, TNFAIP3, EGR3, DUSP2, CRTAM, CD69, IER2, REL, FOS, CD8A, TNF, CCL4L2, BTG2, IFNG, EGR2, TNFSF14, CCL3L1, EGR1, XCL2, DDX3X, FOSB, GZMK, CXCR4, CCL3, RGCC, MCL1, RASGEF1B, PPP1R15A, DUSP6, KDM6B, ZFP36L1, NR4A1, TAGAP, DUSP1, GADD45B, JUN, ZFP36, JUND, NR4A3, CCL5
Column: 41586_2022_5496_MOESM5_ESM.xlsx-T_NK_cell_marker_top50-dissociated

Genes (50): KLF6, FOSB, DNAJB1, NR4A1, BAG3, JUND, NEU1, RGS2, HSPB1, DDIT3, DNAJB4, DNAJA1, HSPH1, CACYBP, HSPA6, HSPA1A, IER5L, HSPD1, SERPINH1, CLK1, BTG2, UBB, DNAJA4, MT1X, JUNB, GADD45B, TSPYL2, CD69, CHORDC1, DUSP1, FKBP4, DNAJB6, HSPA8, HSPA1B, EIF4A2, ZFAND2A, CXCR4, PPP1R15A, AHSA1, UBC, FOS, DEDD2, JUN, HSPE1, H3-3B, ANXA1, HSP90AB1, MT1E, HSP90AA1, ERN1
Column: 41586_2022_5496_MOESM5_ESM.xlsx-T_NK_cell_marker_top50-dissociated_1

Paper: PMC9771812 (part 1 of 2)
